Paper: PMC11503195
Source: Rummagene, which extracts columns of genes from supplementary tables. Genes are given as human symbols even where the study used another organism, and not in the table's order.

Column: fpls-15-1428943.nxml-Table_1-Sample_ID; Table1.xlsx-Supplementary_Table_1-Supplementary_Table_1_Statistic_summary_for_16S_rRNA_sequencing; Table1.xlsx-Supplementary_Table_3-Supplementary_Table_3_Alpha_diversity_of_ITS; Table1.xlsx-Supplementary_Table_4-Supplementary_Table_4_Alpha_diversity_of_16S; Table1.xlsx-Supplementary_Table_5-Supplementary_Table_5_16S_OUT_number
Genes (6): BAG6, C6orf47, GPANK1, PRB3, PSMD1, RPS5

Column: Table1.xlsx-Supplementary_Table_2-Supplementary_Table_2_Statistic_summary_for_ITS_sequencing
Genes (5): BAG6, C6orf47, GPANK1, PRB3, PSMD1
